Paper: PMC10589668
Gene lists read by software from the paper's tables and supplementary files (Rummagene). Names were converted to human gene symbols, whatever the organism studied; row order is not kept.

Column: pnas.2305712120.sd01.xlsx-RNA-seq_processing-Unnamed_0
Genes (5): AK1 AK2 AK3 WT1 AK4

Column: pnas.2305712120.sd03.xlsx-DEGs-Spermatogonia_up
Genes (199): CCDC150 RTRAF FAM24A IQCH FAM187B SMIM23 ADAD1 TMCO2 SOFU1 TPPP2 PRM1 LYZL6 TEKT1 ARL4A CBY3 BANF2 ADAT2 FHL5 GTSF1 SPANXN4 SLC14A2 SPATA19 KNSTRN KLHL10 TMIGD3 ORAI1 SPMIP9 MEIG1 RIOK3 MRPL24 IQCF5 SPAG6 MLF1 SPACA7 FAM162A SYCE2 PSD3 CCDC91 SAYSD1 LELP1 PRSS37 ANKRD7 LYPD4 GSG1 AIF1 PDCD5 SMAP1 CRISP2 LYZL1 MORN2 LRRC46 LRRC51 MORN3 MYL10 TEX48 WFDC3 CKAP2L LRRC34 CALM1 ELOC CSTL1 SPA17 TEN1 CEP85L SPACA4 CREM CTAG2 MBD3L1 TLCD4 EFCAB10 TFAM UBALD2 SNRPC ASB17 RP9 STAMBPL1 CFAP206 TXNDC2 NKAPL PROCA1 GTF2E2 TEX29 CETN1 PACRG KIF2C SCCPDH TEKT2 LRRC18 PDE1A CAPZA3 HERC6 SYCE3 ARMH2 NUPR2 SPATA6 GTF2A1L GALNTL5 NDUFV2 ROPN1 UBL4B FAM229B CCDC89 SPATA31F3 ATP6V1F HSPB9 ACRV1 ANKRD49 CDRT4 OAZ3 MS4A5 RNF133 MRPL22 DDX25 RNF32 BPIFA3 SPEM1 CHL1 PRDX4 DNAJC5B NACA INSL6 PEBP4 SRP14 ZPBP2 ACOT9 PPP3R2 KCNQ2 TEX36 PDCL2 RPL15 TSSK3 PLIN2 MTERF3 MORN5 PDZK1 CEP112 STARD6 NEIL3 AURKAIP1 SPMIP10 PMIS2 TTC21B KPNA1 SNRNP27 NSMCE1 FAM221B DNAJB7 SYCE1 GARIN1A CFAP36 TMCO5A TMEM107 RPL21 IQCF1 DDI1 RPL29 SNX1 IZUMO2 NDUFB5 CHN2 CHN1 PRSS58 CABS1 TXNDC8 TSC22D4 SPINK2 OXR1 GTSF1L BOD1 SPATA4 CIMIP4 CCDC70 PGK2 TMEM97 PTTG1IP2 SHANK2 TTC1 LDHC FAM24B AP3S1 SSMEM1 GLRX2 OSCP1 ZMAT5 GARIN2 STX11 GSTT4 PKIB GPX6 SPACA3 RPS24 SASS6 CFAP126 DPY30 GINS4 AKAP10 CCT4 ASB9 GSTM5

Column: pnas.2305712120.sd03.xlsx-DEGs-Spermatogonia_down
Genes (125): TCN2 MYSM1 LY6E STK11IP TCF25 HUWE1 ALDOC GART CROT ATIC HMGCS1 RNF213 NPTX2 IDH1 NFAT5 SORL1 HDAC6 ARPC1B CAMKK2 PGD IGF1R BTBD18 PLD3 MAPK7 IGFBP5 APLP2 MEI1 MYH6 LIN28A RAI1 CERS6 GSTA4 GAMT RICTOR CUL7 POGK MCM2 ECI2 SLC3A2 FNBP1L CTTN FADS6 TET3 FANCA CTSD P4HB KMT2D SH3GLB2 XBP1 SCAP FAM120A SLC37A3 FAT1 PALM PLOD3 KMT2A RCBTB1 SEMA5B ACLY SLC7A1 SLC7A5 CCNO TP53 TBC1D24 FMR1 ST3GAL5 LONP1 FBXO21 EBP FASN HYCC2 CTSH TRIM71 RAPGEFL1 SELENOP GPT2 HCFC1 PTPRF ASAH1 MDN1 FN1 DHCR7 ANKRD12 PIEZO1 CBR1 ATAD5 HNRNPUL2 RAB11FIP4 HSPA8 KMT2B SP1 ECHS1 PCSK6 FUS SUV39H1 SPTB LAMA5 DMC1 KIF5A SSR4 PDHA1 DOCK9 PTPRS GCSH SLC38A1 PML CMAS PDIA5 AIG1 SYNE2 FYN RECQL4 LONRF3 SLC5A6 PPP1R14A CTPS1 APP TRANK1 TPRA1 UBR2 PSAP MACF1 ATG14 JAK1 MAP4K4

Column: pnas.2305712120.sd03.xlsx-DEGs-Spermatocyte_up
Genes (410): HAUS1 TTC23L LDHC EFHB SCLT1 TFAM KIZ DAD1 SLC38A9 ZBBX PDZD9 CSNK2B SPMIP9 BTBD16 LYZL1 BBOF1 CEP72 PLAC8L1 CCDC181 LRRIQ3 SMIM23 TTC29 ACRV1 SPACA7 DNAJB14 GTSF1L ODAD2 TMCO5A TTLL9 SPA17 WDR93 CCDC83 TEKT1 TRIM69 MORN5 FBXO36 LRRCC1 CSTL1 PEMT FAM162A DNAJC5B CBY3 EFCAB10 DDI1 CCDC192 AP3S1 CAPZA3 LRRC34 TRHDE YJU2B FKBPL SYCE1 TCP1 LXN PSMC3 NDUFB5 ABHD17B TTC23 PACRG SRP14 SPMAP2 FBXL13 TMEM97 STK33 IQCF5 SPATA6 NECTIN3 ARL4A HACD1 DCUN1D1 PRDX4 PGK2 TLCD4 ITGAE IFT22 PROCA1 GTF2A1L CFAP91 FOXJ1 AMN1 CALM1 CDKN3 MS4A13 PDHA2 AURKAIP1 SNX1 USPL1 BANF2 TMIGD3 CFAP263 CIAPIN1 CIMAP3 LYZL4 GLRX2 KNSTRN CCDC89 PAPOLB POLB PRSS37 RAI14 MRPS31 MRPL22 SPAG6 ATP1B3 CCDC116 EFHC2 NEIL3 STPG2 BPIFA3 RSPH10B CEP57 IZUMO2 SPATC1L FAM217A CFAP126 GARIN1A PUDP SUCLA2 SPATA19 ROPN1 KCNU1 PHACTR1 KLHL10 CLHC1 COPS4 PLA2G2C CIMIP4 ARMC3 ACOT9 ZPBP2 RP9 LRRC27 PDE1C SMIM13 ENKUR CAGE1 OAZ3 CEP112 NSMCE1 SPATA9 DNAJB13 NOL4 FHL5 SPATA16 SPANXN4 RWDD2A NDUFV2 GRTP1 STAMBPL1 AQP7 CD320 DEUP1 KIF9 CFAP61 KATNAL2 DDX25 LELP1 SPATA31F3 KIFAP3 DNAJC15 ZNF235 CABCOCO1 HERC6 SCCPDH RPL15 ELOC CCDC110 STARD6 TEX29 SIRAL1 TXNDC2 CFAP221 CCT4 ADAD1 ACTL7A SSMEM1 GLRX3 DCUN1D4 BOD1 CHN2 AIF1 TTC1 GTF2E2 PDE1A SPATA4 TEKT2 FAM47C FAM24B IFT74 RPS24 RTRAF SYCE3 SPINK2 ANKRD60 GALNTL5 CCDC70 NUP35 NACA TFB1M CRISP2 NDST4 CKAP2L ARMH2 PEBP4 PKIB PHYHIPL SPATA17 PMIS2 RIOK3 PROM1 GINS4 IQCF1 CABS1 LYZL6 MS4A5 CEP85L CDRT4 ORAI1 PRSS58 PPP1R42 TMCO2 TTLL7 GTSF1 FAM24A KPNA1 MORN3 NDUFAF2 NEK7 LRRC46 NME5 ZSWIM2 SMAP1 DNAAF19 ZFP37 OXR1 PTTG1IP2 WFDC3 MORN2 INSL6 DNAJC18 STX11 PAQR8 PRM1 TSC22D4 HSPB9 SASS6 IZUMO3 PMPCB CFAP45 HSPA4L NCBP1 HMOX2 BBS7 KIF2C KCNK2 ANKRD7 GCNT3 TPPP2 PIAS1 RSPH9 MRPL24 MYL10 LRRC51 RPL29 SUCLG1 GABARAP TMEM232 NKAPL PLIN2 LYRM1 TEX50 PPP3R2 LRRC72 BBX LRRC28 SPEM1 ZSCAN21 TXNL4B FAM221B JAM2 SYCE2 ASB17 SPATA6L CFAP161 SOFU1 TENT5D GSTM5 WDR38 PDCD5 KCNK12 CRTAM SNRNP27 TEX48 NIPSNAP3A MTERF3 ACSL1 TTC21B B3GALT4 ATP6V1F MBD3L1 SPACA3 BCL2L14 CFAP57 ARL6 LEKR1 LRMDA CCDC150 DNAAF11 PDCL2 CFAP206 SMPDL3A NUPR2 ATAD1 RNF133 FANK1 TOR1AIP1 CCDC91 SGMS1 IQCH MINDY4 MED28 CFAP58 ACYP2 TEKT3 KCNQ2 CFAP69 SPMIP11 MCTS2 GDI2 CCDC146 ITGB3BP FAM3B CTNNA3 PFN4 SMCO2 PEX3 GPX6 CHL1 CETN1 PPP1R1C UBL4B GSTT4 KPNA6 WASHC3 BTF3 PPIL2 GARIN2 JHY TEN1 PDZK1 RMDN2 CNMD GSG1 PHOSPHO2 LYPD4 ZDHHC11 MEIG1 ZMAT5 SPMIP10 SPACA4 CHN1 MTCH2 PABIR3 DNAJC5G ANKRD49 LRRC9 CCDC81 RNF32 LRRC1 DGKH CYB5R4 ACTR10 CCDC50 STX8 TXNDC8 SELENOV TSPAN6 TMEM107 SLC35A5 IL3RA SAYSD1 SLC14A2 ZBTB44 LRRC18 MLF1 CCDC175 TEX36 OSCP1 PPP3CC IL31 TSSK4 CAST CFAP157 AKAP10 ALPK1 CAP2 PAM16 FAM187B CFAP36 DZIP1 CREM UBE2U RPL21 TSSK3 DNAJB7 SNRPC HYLS1 PPP1R36 GLIPR1L1 FAM229B

Column: pnas.2305712120.sd03.xlsx-DEGs-Spermatocyte_down
Genes (188): BAHD1 UBR2 GCA RECQL4 APP NFAT5 GCSH IRAK1 ANKRD12 CASTOR1 LAMB3 DHH GFY NPEPL1 ECHS1 CLCN2 CLCN6 LRP8 SLC7A5 PDHA1 PDIA5 SOAT1 TBC1D8 GSTM2 STX16 IRF1 SLC5A6 CBR1 CYB5B SMPD1 ECI2 ATAD5 USP33 MYH6 FMR1 FANCA EDEM1 XDH PKD1 GART ATP6AP1 IDNK NFKBIZ NUP210 HSPA8 TM7SF2 JAK1 POGK PRLR PHLPP2 TIMP2 SLC7A1 FBXO21 PLA2R1 LENG8 XBP1 FBXW11 CYB5R1 RAI1 GAMT FNBP1L ATG14 IDH1 GPR179 MGST1 HGSNAT PGD STAB2 FUS NSMF EXOC1 ZSWIM8 VCAM1 NPS WFDC1 RBM11 GGH SOS2 TRIM7 NPTX2 SLC35E2B DRP2 HDAC6 PHACTR2 TRANK1 A1CF RCBTB1 IGF1R SP1 BTBD18 DMC1 TP53 KANK1 CCL28 CHP1 CERS2 EML6 STAB1 ALDH2 NCSTN LSS TCF25 HNRNPUL2 ATIC ENPP2 CTPS1 MYSM1 SORL1 PTPRF SSR4 KMT2A UGGT1 SLC3A2 SELENOP MCFD2 SH3GLB2 SLC37A3 MACF1 MCM2 SERPINA5 INHA SCAP PLOD3 FN1 GPT2 SUV39H1 SCD5 GSTA4 AOPEP ATRN KNDC1 SEMA5B SCD RICTOR FYN SLC7A2 CCNO SZT2 GSTA3 SLC48A1 P4HB MDN1 CGN FRZB PSAP FXYD6 DIXDC1 AGT CTTN MED12 MAPK7 ENPP5 LIPG NSUN3 CMAS EBP ATP1B2 ELAVL3 ST3GAL5 FAM120A HCFC1 HUWE1 GSTM1 LCN2 PLXNA1 NPRL3 MSMO1 TRRAP AIG1 MAP4K4 IGSF8 ARPC1B FADS2 MEI1 LONRF3 SYNE2 FASN ALDOC TCN2 PTGR1 H2BC4 MYO15B APLP2 ABCC3 PPM1M KMT2B HYCC2 CTSD

Column: pnas.2305712120.sd03.xlsx-DEGs-Spermatid_up
Genes (473): TES SPACA4 OSCP1 SPACA7 IQCF5 ATAD1 TSSK4 ATP6V1F LRRC46 ACYP2 AMN1 SPINK2 CAGE1 LYPD4 TTC21B PDCD5 USPL1 ROPN1 CEP112 TMOD2 KPNA1 ATP8A2 CFAP69 CFAP97D1 ZPBP2 PAQR8 PRM1 RNF133 B3GALT4 TXNDC2 CIAPIN1 LELP1 CLHC1 TOR1AIP1 SPATA7 MTCH2 RSPH10B LRRC1 ENKUR ZFP37 SNRNP27 COPS4 ODAD2 TRIML1 CALM1 BBX GABARAP PPP1R36 TSC22D4 RIPOR2 NBR1 BPIFA3 CYB5R4 IZUMO1 BBOF1 ADAD1 COL22A1 TTC23L BOD1 CCDC83 SSMEM1 GLRX3 PPIL2 SPATA19 OXR1 CFAP45 SPATA9 NACA TFB1M LDHC RPL29 APOBEC4 UBE2U TSSK3 CEP72 SUN5 STX11 CFAP91 STARD6 IQCH LRRC51 SPMIP11 FANK1 SRP14 ANKRD7 CCDC192 ACTL7A NUPR2 FAM135B MED28 BTBD16 KIF9 CCDC181 BTF3 LRRC72 MORN2 PPEF1 PRKAR2A ACTR10 SCLT1 DAD1 TEKT2 DNAJC5G HAUS1 DNAJB7 RMDN2 LRRC74A CCDC89 SLC14A2 FAM187B PPP1R42 TBC1D21 CDRT4 GRTP1 GARIN2 PP2D1 FAM162A DNAH5 IZUMO3 LRRC27 CFAP206 CEMIP PHOSPHO2 CAP2 FBXL13 CEP85L TMCO2 PDE1A ZNF235 SPATA31F3 ACOT9 STAMBPL1 CPXCR1 FBXO36 UBALD2 TFAM MS4A5 SELENOV GINS4 FRMD4B TEX29 HYLS1 MINDY4 NDUFV2 ARMC3 EFCAB10 ASB17 MCTS2 FAM24A HSPB9 TMEM107 PTTG1IP2 NECTIN3 TTC23 FAM221B SYCE2 CFAP36 KCNQ2 PMPCB CFAP221 FAM217A ICA1 YJU2B SPATA6 LRRC9 SPACA3 PLCXD2 STAT4 TCP1 PPP3CC AKAP10 SLC35A5 CSNK2B RIOK3 HDAC9 MGAT4C UBQLN3 ANKRD49 APTX DDX25 RPS24 KCNK12 RNF32 MEIG1 PLIN2 TMIGD3 ATP1B3 INSL6 CCT4 AQP7 SIRAL1 CFAP126 SMIM13 SPATA17 CDYL SPATA4 ASB9 CCDC70 SMAP1 GSG1 PDE1C PDHA2 ATL3 TPPP2 LYRM1 PMIS2 TEX36 CCDC50 SPMAP2 MS4A13 DDI1 IQCF1 HERC6 GTF2A1L CIMAP3 PPP1R1C SPAG6 CFAP157 ARL4A CABCOCO1 ZSWIM2 CRISP2 EFHC2 CCDC186 CHN1 RPL21 LYZL4 PUDP PEBP4 PLA2G2C DNAAF19 CAST GALNTL5 GSTT4 KIF2C CCDC110 CYYR1 CD320 PACRG NOL4 NCBP1 AP3S1 CCDC169 SNX1 CBY3 PLAC8L1 ZBTB44 PAM16 CSTL1 FAM47C LRRC28 DGKH PIAS1 PHYHIPL SCCPDH SLC38A9 DNAJC18 SGMS1 HSPA4L DNAJB13 TTLL9 SPTA1 FHL5 PRKCQ PGK2 ALPK1 USP50 DCUN1D4 ABHD17B TEX50 PKIB TRHDE IMPG2 PROCA1 RP9 BANF2 TXNDC8 TTC29 SOFU1 JAM2 TEKT1 DNAJC5B CHN2 FKBPL IL3RA CCDC175 GSTM5 COL8A1 PHACTR1 LEMD1 PABIR3 CCDC150 CKAP2L CETN1 LRRIQ3 TEKT3 STX8 CCDC116 SYCE3 CHL1 JHY WASHC3 GTSF1L INTS12 CFAP57 WDR38 BRINP3 GPX6 TTLL7 EYA4 LYZL6 GTSF1 PRSS37 PSMA6 MBD3L1 NUP35 SASS6 ARL6 CFAP61 CTAG2 KNSTRN CABS1 RWDD2A NME5 ADAT2 MLF1 NEIL3 ACSL1 SPMIP10 SHANK2 CCDC91 TMEM232 ITGB3BP CNTN6 ITGAE RSPH9 ATP6V1E2 TMCO5A IZUMO2 POLB SPANXN4 TEX48 OAZ3 BCL2L14 LEKR1 PAPOLB CCDC183 SUCLA2 NSMCE1 ZSCAN21 PDZD9 PDILT LRRC18 DNAJB14 CRTAM TEX38 ANKRD53 GLRX2 UBL4B HACD1 TSGA13 CCDC81 FABP12 SPEM1 LRRCC1 ARMC12 CDKN3 ADAM21 NKAPL SYCE1 FAM229B MRPL22 SPMIP9 CTNNA3 PRSS58 PDCL2 CCDC146 DPY30 KCNK2 DNAAF11 AURKAIP1 TTC1 ANKRD60 PPP3R2 NIPSNAP3A SMIM23 GDI2 SUCLG1 ZBBX PROM1 TMEM97 CREM SAXO1 MORN5 RTRAF APBB1IP KLHL10 LYZL1 DNAJC15 SPATA16 DZIP1 AKAP14 MYL10 IL31 IQCM TENT5D SMCO2 EFHB RASSF9 NDUFAF2 MRPS31 SAYSD1 DCDC2C TLCD4 SQOR WFDC3 AIF1 GARIN1A ACRV1 STK33 ADTRP PSD3 GLIPR1L1 WDR93 KCNU1 PFN4 CIMIP4 PSMC3 FAM24B CEP57 LRRC34 MTERF3 DCLK1 ARMH2 CFAP58 BBS7 FSCB KATNAL2 RAI14 KPNA6 DCUN1D1 HMOX2 IFT74 FAM3B FOXJ1 TSPAN6 ARL13A MRPL24 SPATA6L SNRPC NDUFB5 ITGA1 SPA17 PRDX4 ELOC KIFAP3 CHCHD3 GTF2E2 PEX3 SPATC1L CFAP263 DEUP1 TRIM69 TEN1 CAPZA3 NDST4 IFT22 MORN3 PPP2R2B CFAP161 KIZ PDZK1 ZDHHC11

Column: pnas.2305712120.sd03.xlsx-DEGs-Spermatid_down
Genes (55): APP FAT1 LASP1 LIN28A LRP8 POU2AF3 MED12 ARHGAP28 MEI1 LENG8 CCL28 CNNM1 SYNE2 HMGCS1 CASKIN2 SOS2 GGH HYCC2 IRAK1 KIF5A SMPD1 ANKRD12 EXOC1 LAMB3 ABCC3 TIMP2 ALDH1L1 OBSL1 SHBG EPB41L1 CLIP2 NSUN3 NSMF H2BC4 EML6 MYO15A DIXDC1 SERPINA5 RAB11FIP4 MYBPC1 AMACR PLXNA1 FUS NCSTN HUWE1 KANK1 CCNO PKD1 DMC1 LCN2 ACLY FBXO21 HSPA8 TCF25 CAMKK2

Column: pnas.2305712120.sd03.xlsx-DEGs-Sertoli_up
Genes (172): GSG1 GSTT4 CBY3 TMCO5A CETN1 PEBP4 JAM2 TBC1D21 FAM187B SPMIP9 PPP2R2B MORN3 SPMIP10 TFAM FSCB SPINK2 DNAJC5B ACTL7A LYZL6 TPPP2 SSMEM1 CEP85L CEP112 PACRG CFAP206 TEKT1 USPL1 SPACA3 IQCF1 EFCAB10 CREM CFAP126 GTF2A1L OSCP1 DNAJC18 ATL3 SPATA4 PMIS2 CSTL1 SPATA19 MS4A5 ACSL1 NUPR2 GLRX2 RNF32 RNF133 DNAJB7 CIMIP4 PSMA6 ITGA1 PRSS37 LYPD4 SELENOV ARL4A IZUMO2 TEX38 ROPN1 TSPAN6 PKIB TXNDC8 LEMD1 IQCF5 TEX48 LYZL1 AKAP14 LRRC27 PROCA1 SYCE1 SUCLG1 NUP35 HSPB9 SPATA6 CFAP36 ACRV1 LRRC18 CCDC81 NBR1 TSGA13 UBASH3B CALM1 SOFU1 KIF2C MYL10 PTTG1IP2 CCDC169 LRRC46 ICA1 OAZ3 SMIM23 TEX36 GSTM5 BANF2 CRISP2 TSSK3 GARIN2 SPMAP2 LRRC34 RPS24 UBQLN3 CABS1 BBX CDRT4 FAM24A CCDC89 RPL21 SPAG6 CCDC91 HMOX2 FAM217A INSL6 ANKRD53 MBD3L1 CHN2 KLHL10 MORN5 PDCL2 TMCO2 DDX25 SYCE2 GTSF1L STX11 SPACA7 CAPZA3 SAYSD1 PPP1R36 PPP3R2 FBXL13 FAM229B PGK2 TEKT2 FAM221B TMIGD3 HSPA4L BPIFA3 TLCD4 GALNTL5 CHL1 SPACA4 TXNDC2 GTSF1 SOX9 DCUN1D1 SPEM1 FAM24B ZPBP2 STX8 SPATA31F3 MLF1 STARD6 TEX29 ARMH2 SCCPDH SPANXN4 GARIN1A LELP1 LRRC51 SPA17 PRSS58 MORN2 COL22A1 UBL4B NKAPL SPATC1L CCDC70 ADAD1 FHL5 ASB17 CAP2 ANKRD7 BCL2L14 AIF1 DDI1

Column: pnas.2305712120.sd03.xlsx-DEGs-Sertoli_down
Genes (145): PPM1M MACF1 FASN MCFD2 NPEPL1 SPON1 H2BC4 PLEKHG5 EXOC1 PSAP CASKIN1 NCSTN TBC1D8 P4HB FNDC3B FAM120A HSPA8 PYGB MSMO1 SCAP FUS ST3GAL5 LRP8 PCSK6 TCF25 SLC7A5 NFKBIZ TRANK1 CTSH FRZB MAPK7 CNNM1 DCBLD1 IDH1 IDNK DMC1 HUWE1 CYB5R1 FMR1 FGFR4 PLXNA1 GCA ZSWIM8 SELENOP VCAM1 SSR4 SOAT1 FYN ZBTB7B APLP2 RARRES1 AGT PTGR1 NPTX2 PPP1R14A OBSL1 HGSNAT ENPP5 SLC7A1 GART CAMKK2 RAB11FIP4 GSTM1 SERPINA5 MGST1 LCN2 TIMP2 MRO SMPD1 SLC48A1 LASP1 GSTA3 BHMT CMAS SEMA5B NFAT5 JAK1 EBP GSTM2 SOS2 UGGT1 INHA CGN RCBTB1 ANKRD16 GSTA4 PHLPP2 ECHS1 CAPN6 ARPC1B TRIM7 ABAT PDIA5 KMT2D WFDC1 IGF1R TRRAP ECI2 CTSD ATP1B2 PLD3 CERS2 ALDH2 HCFC1 PRLR BAHD1 FXYD6 APP GAMT KANK1 AGRN PHACTR2 NUP210 NR5A1 CYB5B ATP1A2 KNDC1 IGFBP5 FURIN GPSM1 DHH SYNE2 LY6E DRP2 FBXW11 SOD3 KMT2A FBXO21 ATRN SHBG SCD5 HDAC6 HOXD9 DAAM2 FAT1 MAP4K4 ASAH1 CLCN2 IGSF8 ENPP2 SLC4A3 CTTN SLC3A2 HSD3B1 ALDOC

Column: pnas.2305712120.sd03.xlsx-DEGs-Leydig_up
Genes (18): RMDN2 CCDC91 RPS24 STAT2 GSTM5 PLIN2 CNMD CREM RPL15 GDI2 DAD1 CALM1 SMPDL3A RPL21 NEK7 CFAP36 ZMAT5 TRHDE

Column: pnas.2305712120.sd03.xlsx-DEGs-Leydig_down
Genes (111): GPT2 APLP2 PTGR1 AGT ATP1B2 TMC6 INHA CBR1 CROT FADS2 PGBD5 IRAK1 FADS6 ACLY ENPP5 VCAM1 FASN YEATS2 HSD3B1 PRLR CFD SLC7A5 HMGCS1 GAMT SCD5 CYB5B PALM GSTA4 MSMO1 BHMT H2BC4 LSS MACF1 GSTM1 PDHA1 CTSD PLD3 MCFD2 GUCY1A1 XBP1 FUS USP33 IRF1 GSTM2 TCF25 GSTA3 AMACR IDH1 JAK1 ALDH1L1 NR5A1 SYNE2 RHBDF1 SLC3A2 RETSAT TCN2 FBXL16 MCCC1 SCAP MGST1 DHCR7 EBP ARPC1B CHP1 RARRES1 EFEMP1 IGF1R P4HB SERPINA5 FURIN SLC7A2 LY6E OLFML3 IGFBP5 LONP1 SELENOP PPP1R14A ATP6AP1 ECI2 LIPG SMPD1 CERS2 PSAP SOAT1 ALDH2 GGH ABAT SCD EDEM1 CXCL12 AOX1 KIF1C ALDOC CTSH WFDC1 ST3GAL5 APP SOD3 TIMP2 HSPA8 SPON1 SSR4 ECHS1 IGFBP3 ASAH1 TM7SF2 HOXD9 GCSH LCN2 SLC48A1 FXYD6

Column: pnas.2305712120.sd03.xlsx-DEGs-Restsomatic_up
Genes (127): POLB GABARAP PRKAR2A ADAT2 CCDC186 RP9 PDZK1 RIOK3 ATP6V1E2 WASHC3 GINS4 TSSK4 SNRNP27 DCDC2C ITGB3BP AQP7 SAXO1 CRTAM CCDC116 ARMC12 TES INTS12 NEIL3 CFAP91 CCDC183 TFB1M MGAT4C TTC1 PP2D1 FANK1 ATAD1 LYZL4 NOL4 NDUFV2 MRPL24 FAM135B RPL29 SPATA9 MTCH2 PSD3 PEMT CEP57 RAI14 TEN1 LRRC72 PABIR3 RIN2 COL8A1 KIZ CIMAP3 ACOT9 SPATA7 CDKN3 TRIML1 CCT4 PRDX4 LXN NACA APOBEC4 USP50 TOR1AIP1 PDE1A BTF3 CFAP45 NDUFAF2 TSC22D4 SPATA6L SLC35A5 KCNK2 IL3RA NDUFB5 TMOD2 WFDC3 ELOC RTRAF FAM162A FABP12 KPNA1 SLC38A9 HDAC9 CTNNA3 CFAP263 CYYR1 STAT4 IZUMO1 LRRC9 SRP14 OXR1 CSNK2B SQOR CEMIP PRKCQ BTBD16 PHACTR1 CCDC50 ADTRP IZUMO3 ATP1B3 SNX1 PLAC8L1 APBB1IP SUN5 PDCD5 DPY30 SUCLA2 CAST SPTA1 ARMC3 SMAP1 NSMCE1 TTC29 KNSTRN AURKAIP1 ODAD2 LRMDA EYA4 TEKT3 PMPCB TTC23L FRMD4B PDILT ZBBX EML1 DNAJC15 CAGE1 RASSF9 ATP6V1F

Column: pnas.2305712120.sd03.xlsx-DEGs-Restsomatic_down
Genes (37): MEI1 NSUN3 HNRNPUL2 CCDC69 ARHGAP28 NBEAL2 FN1 PYGL PGD NSMF SPTB CASTOR1 STAB2 ANKRD12 KIF5A SLC37A3 PTPRF FNBP1L ELAVL3 MYBPC1 SLC5A6 STAB1 FANCA AIG1 ATIC STAT6 TPRA1 POU2AF3 DOCK9 TP53 PKD1 NPRL3 MYH6 ABCC3 CTPS1 CASKIN2 UBR2

Column: pnas.2305712120.sd03.xlsx-DEGs-Sperm_up
Genes (87): NME5 KIF9 SPATA16 STAMBPL1 KCNU1 CCDC81 NSMCE1 CPXCR1 IFT22 PPP1R42 LRRC1 LRRC46 GTSF1 EFHC2 RWDD2A GLIPR1L1 TRIM69 FAM24A CCDC110 TTLL7 CFAP221 SPATA4 CHCHD3 CFAP126 PDHA2 KATNAL2 SPINK2 PFN4 CCDC50 PPP1R1C SCCPDH TMEM232 PPP3CC AMN1 LRRCC1 NKAPL DDX25 CFAP58 TFB1M DNAAF11 BBOF1 CFAP206 CETN1 LDHC PDZD9 SPAG6 EFCAB10 CFAP57 CCDC150 B3GALT4 BRINP3 LRRC34 DZIP1 WFDC3 UBE2U KPNA6 CCDC146 PHYHIPL FAM24B CCDC83 TMIGD3 ANKRD7 EFHB RNF32 PAPOLB ZSWIM2 LEKR1 PABIR3 KPNA1 MEIG1 SAYSD1 RSPH9 PHOSPHO2 STARD6 ZPBP2 DEUP1 ATP6V1F OSCP1 SCLT1 INSL6 DNAJB13 LRRIQ3 PPP3R2 SPATA17 CLHC1 FBXO36 ENKUR

Column: pnas.2305712120.sd03.xlsx-DEGs-Sperm_down
Genes (6): GCA SOD3 H2BC4 MCFD2 OBSL1 ENPP2
